Paper: PMC11460913
Gene lists read by software from the paper's tables and supplementary files (Rummagene). Names were converted to human gene symbols, whatever the organism studied; row order is not kept.

Column: medi-103-e40010.nxml-Table_1-Genes; medi-103-e40010.nxml-Table_2-Core_protein
Genes (7): JUN, IL6, TNF, TP53, SRC, AKT1, STAT3
